Paper: PMC6820957
Gene lists read by software from the paper's tables and supplementary files (Rummagene). Names were converted to human gene symbols, whatever the organism studied; row order is not kept.

Column: 12902_2019_442_MOESM2_ESM.xlsx-2x2_downreg_genes-id
Caption: We investigated downstream effects of SPRY**2**  Additional file 2. Differential gene expression comparing HepG2 mock and SPRY2 KO cells. Separate tabs for complete list, significantly up- and downregulated transcripts
Genes (237): MT1E, TFE3, CXCL8, FBLIM1, UBD, LYVE1, SECTM1, RSRP1, KRT17, TGM2, FSTL3, MT1F, ETNPPL, AKR1B10, ATP1A3, ACSM2B, FOSB, HCAR3, HMOX1, RARA, IGSF1, IRAK2, CCDC28B, KCNK5, PCK1, DUSP5, TRIM15, WRNIP1, AQP3, MYOM3, SERTAD1, LAIR1, TEAD4, AKAP12, CDHR2, TNFRSF9, FURIN, MAP3K14, ANO10, SLC5A3, GADD45B, MTTP, FOSL1, EP300, THAP2, FAM151A, FOS, CAPN2, HID1, RAB25, SQSTM1, ELF5, ERN1, NDRG1, RND1, MT1X, EID1, DDIT4, B3GNT3, PPP1R15A, SPINT2, EGR1, PARP6, ABCA5, EGFR, DTX4, DEPDC7, HKDC1, MTMR11, DAB2, HP, NR1D1, TJAP1, PLK2, ICAM1, CRYAB, ZNF408, RIPK4, OR10H2, SLC4A3, SORCS2, ARNT2, ASS1, PLA2G4C, SMOX, IL11, SLC7A11, MYOF, TANK, PALM2AKAP2, PDE2A, CTH, INHBE, ZC3H12A, GLRX, GAS7, ADI1, SESN2, CES1, ATP6V0A1, GSTA1, RELB, SFRP5, OSGIN1, PLCXD1, TNF, ATP10A, SIRPA, CD109, REL, CDH16, IKBKG, TAGLN3, BIRC3, RNF186, S100A3, DUSP1, PTGR1, CREB3L3, RAB31, COBL, PPP1R10, SMAD7, CDA, ASNS, SERPINB9, NUAK2, LCN2, PDGFB, SLC12A7, RALB, S100P, AKR1B1, KLHDC7A, TSPAN7, IER5, CLEC10A, RBP2, GCLC, SLC37A2, ABITRAM, KLF10, F2RL1, CASS4, SPARC, GRB10, GLS, ABHD4, NFKBIE, INPP5D, TGFA, PAQR5, RRAD, LAPTM5, CTRL, HEPACAM, ATG16L1, RAB3GAP1, FBXO34, IFFO2, MT1G, SLC3A2, TUSC3, FYN, MRPS6, SIX4, CLDN15, IKBKE, RBM23, CYP3A7, DLX2, HSPH1, SIGIRR, ZNF827, SGMS2, CDCP1, SLC6A12, TNNT2, SGCB, DUSP4, NEURL3, CAB39L, KLRC3, ELF3, SRXN1, NCF2, GPD1, PLAU, MXD1, PGLYRP2, HAMP, UBASH3B, PDE4D, REPS2, EPC1, JUNB, PIM1, TYW5, JAG1, CXCL2, PTPN12, CIDEB, BRD2, MCHR1, CYP1A1, DPP4, SLC4A11, MT2A, RAB20, GAREM1, GATA4, CSF1, CXCL3, MPZ, NFKBIA, TNFAIP3, GPRC5A, PRKCE, BCL3, MICAL2, SPP1, NFKB2, LYPD3, SH2B3, ADGRG1, TRIM31, EPB41L1, PLIN4, GRAMD2B, CDKN2B, UGT2A3, ZSCAN4, SERPINB8, HRG, ABCB1, RAB10, STC2

Column: 12902_2019_442_MOESM2_ESM.xlsx-2x2_upreg_genes-id
Genes (172): APOC1, SERPING1, FEN1, ALYREF, E2F1, HLF, H2AC12, H2AC11, UCP2, SEMA3A, XRCC2, MCM4, GDA, EDN1, H2BC14, ARHGEF40, FADS1, FDPS, MATN3, CCNB1, GDF11, PLEKHB1, SREBF1, PLTP, APOF, TMSB4X, MARCKS, EXO1, SEMA6A, MIS18A, DKK1, MKI67, MYBL2, LRPAP1, GTSE1, H2AC17, UBE2C, SKP2, PRR11, IFITM2, B4GALNT4, GINS3, CREBZF, MBL2, THBS1, CCN2, FASN, KIF20A, NCAPD3, FGL1, CTHRC1, YIPF2, CLSPN, SCARA3, HABP4, H2AC16, TOR3A, DTYMK, CDC20, SPON2, SPAG5, UGT2B11, FAM76A, IFI6, CXCL16, CENPF, ORC6, TFPI, PEG10, IRX3, TMED4, GINS1, CPD, FAM111B, GLTPD2, CORO1A, DHRS2, ELOVL6, ACSS3, STMN3, FAM171A2, VWA1, FADS2, COL9A2, TMEM135, DLK1, GINS2, H2AX, CDKN3, TTR, PRIM1, AP1M2, TTF2, LGMN, ATP9A, TICRR, UHRF1, PNN, H1-4, CTNNBIP1, TK1, SND1, TYMS, FZD4, CHAF1B, WEE1, CHAF1A, CBX2, DLGAP5, PLK1, H1-5, RUMY4, FN1, TCIM, ALDOC, PLA2G2A, A1BG, AMACR, UBALD2, APOA5, RMI2, RELN, UGT2B10, ODAM, CDK1, FNDC10, MSH2, POLD3, ZNF318, H3C3, SLC29A2, ABCG2, TRIM24, SLC13A5, SCD, SERPINF2, ZWINT, POLD1, PLXNC1, PCLAF, VSNL1, ADRA2C, GAA, PDIA4, SPC24, ONECUT1, ANG, SCMH1, FABP1, TTPA, TOMM6, P3H3, ASF1B, TMEM97, LYZ, MSH6, PODXL2, DEPP1, GCAT, CFD, DTL, PLK4, CDC45, HSPB1, LIMD2, APBB2, NUP155, SLC19A3, FST, TOP2A, PCSK9, FOXM1

Column: 12902_2019_442_MOESM2_ESM.xlsx-4x4_downreg_genes-id
Genes (151): SLC4A11, MT1F, SLC6A12, HP, ALDH8A1, PARP6, CDA, SPARC, EGR1, SFRP5, LCN2, OSGIN1, RBP2, ZNF827, ZSCAN4, PPP1R15A, CRYAB, CYP3A7, GRB10, MXD1, RAB31, ATP6V0A1, DLX2, HIVEP1, THAP2, SIGIRR, PDE4D, SECTM1, LYVE1, SLC45A2, OR10H2, UGT2A3, ATF3, MT1E, REM2, AKR1B1, COTL1, ADGRG1, SERPINB9, MYOM3, TNFRSF9, AKAP12, LAIR1, HMOX1, CSF1, FYN, EBI3, TNF, HCAR3, DAB2, AXL, JUNB, SLC5A3, NEURL3, CAB39L, AKR1B10, EP300, PLK2, SIX4, ALLC, COBL, NUTM2D, GEM, CASS4, FOSB, PLA2G4C, BCL3, MT2A, SLC4A3, DUSP1, NUAK2, MAK, PLAU, MT1X, TNFAIP3, AOC3, KLRC2, CIDEB, TUSC3, PDE2A, CDHR2, DUSP5, GAS7, PCK1, TRIM31, TGFA, HID1, REL, LAPTM5, ICAM1, CXCL8, ETNPPL, KCNK5, DIDO1, IL11, RRAD, CREB3L3, RNF186, NR1D1, LIPC, SLC37A2, EPC1, GADD45B, CXCL2, AOC2, EID1, SMAD7, CYP1A1, RND1, TNFRSF10C, KLHL35, CCDC28B, SORCS2, HRG, EGFR, NCF2, GRAMD2B, PGLYRP2, ELF3, NFKBIA, RIPK4, SESN2, TNNT2, SIRPA, RBM23, B3GNT3, CDH16, IGFL4, TRIT1, CTRL, ABCB1, SEMA5B, RSRP1, ITGAM, CLEC10A, DPP4, TANK, ELF5, KLRC3, ATP10A, FAM151A, DUSP4, ATG16L1, TSPAN7, CD109, ZC3H12A, IER5, ATP1A3, FOS, GCLC, RAB25

Column: 12902_2019_442_MOESM2_ESM.xlsx-4x4_upregulated_genes-id
Genes (52): PLA2G2A, CFD, ADRA2C, H2AC12, SPAG5, FABP1, SCARA3, UGT2B10, DLGAP5, FST, ASF1B, VSNL1, SEMA3A, FGL1, AP1M2, ALYREF, SND1, ONECUT1, H1-5, POLD3, UGT2B11, IRX3, SLC19A3, FDPS, H2AC16, MSH2, H2AC11, STMN3, VWA1, APOC1, DKK1, H2AX, DLK1, ODAM, ELOVL6, IFI6, PCSK9, MCM4, PEG10, FZD4, DEPP1, PKDCC, TFPI, A1BG, TOMM6, TNNI2, CHAF1B, LYZ, H1-4, RPL32, MATN3, SPMIP9
